Paper: PMC11625981
Source: Rummagene, which extracts columns of genes from supplementary tables. Genes are given as human symbols even where the study used another organism, and not in the table's order.

Column: AJH-100-133-s001.pdf-0-Unnamed_0
Genes (16): ABCG5 ABCG8 ANK1 ATP11C COL4A1 EPB41 EPB42 GYPC KCNN4 PIEZO1 RHAG SLC2A1 SLC4A1 SPTA1 SPTB XK

Column: AJH-100-133-s001.pdf-0-Unnamed_1
Genes (15): AK1 ALDOA CYB5R3 G6PD GCLC GPI GPX1 GSR GSS HK1 NT5C3A PFKM PGK1 PKLR TPI1

Column: AJH-100-133-s001.pdf-0-Unnamed_2
Genes (7): ALAS2 CDAN1 CDIN1 GATA1 KIF23 LPIN2 SEC23B

Column: AJH-100-133-s001.pdf-0-Unnamed_3
Genes (8): RPL11 RPL35A RPL5 RPS10 RPS19 RPS24 RPS26 RPS7

Column: AJH-100-133-s001.pdf-0-Unnamed_4
Genes (5): SLCO1B1 SLCO1B3 UGT1A1 UGT1A6 UGT1A7
